Paper: PMC12684623
Gene lists read by software from the paper's tables and supplementary files (Rummagene). Names were converted to human gene symbols, whatever the organism studied; row order is not kept.

Column: JAH3-14-e042350-s002.xlsx-Data_S3-Unnamed_4
Genes (86): ABCA7, ABR, ACVR1B, ADORA2A, AGO2, AIM2, ANKLE2, AREL1, ARHGAP25, ARHGAP27, ARHGAP45, ARRB2, CDV3, CEP295NL, CFAP92, CHFR, CMIP, CRLF2, CSF3R, CYBA, DAGLB, DENND3, DGCR2, DGLUCY, DNM2, DOK3, EHD1, ELMO1, EPAS1, ERICH1, FAM20C, FFAR2, GRK2, GRK6, GSE1, HELZ2, HPCAL1, IFNGR2, IL6R, INPP5D, KCNAB2, LDHA, LITAF, LOC112268067, LPCAT1, LSP1, MFNG, MOB3A, MTHFD2, MYO9B, NADK, NCOR2, NHSL2, NLRC3, ORAI2, OSM, PIK3R2, POU2F2, PRAM1, PTPN6, PWWP3A, RAB24, RALGDS, RAPGEF1, RASA2, RCSD1, RHOG, RILPL2, SCARB1, SEMA4D, SEMA6B, SETD2, SGSM3, SIM2, SLA, SLC26A8, SLC36A1, SLC43A2, SLX9, SNTG2, TAPT1, TBC1D2, TGM3, TSNARE1, USP20, VPS53

Column: JAH3-14-e042350-s002.xlsx-Data_S12-Unnamed_7
Genes (263): AAMDC, ABR, ABRA, ACAA2, ACADM, ACADSB, ACAT1, ACE, ACO2, ACOT11, ACTA1, ADAMTSL5, ADSS1, AGL, AGPAT3, AKAP1, AKAP7, ALAS1, ALDH5A1, ALDH6A1, ALDOA, ANAPC15, ANO5, AP5M1, APLN, AQP4, ARHGAP23, ARHGEF6, ASB12, ASB14, ATP2A2, ATP5F1A, ATP5F1B, ATP5MC1, ATP5MC3, ATP5MG, ATP5PF, ATPAF1, BCO2, BHLHE41, C3orf18, CA14, CAMTA1, CCDC69, CCND1, CD9, CFAP46, CHCHD3, CIAO2A, CILP, CKB, CKMT2, CLEC3B, COQ10A, COQ3, COQ9, COX10, COX6A2, COX7A1, COX7A2, COX7B, COX7C, CRISPLD2, CTNNBIP1, CYCS, CYTH3, DHRS7C, DLAT, DLD, DMTN, DNAJA4, DNAJB5, DOP1B, DPT, DSTN, EFR3B, EGFLAM, EML1, ENDOD1, ENDOG, ENO3, ETFA, ETFDH, EXTL1, FABP3, FAM78A, FASTKD5, FBLN2, FBP2, FBXO40, FGF6, FGFRL1, FH, FKBP3, FMC1, FN1, FNDC5, FRMD3, FTH1, FUNDC2, FZD7, GAS7, GCSH, GDE1, GLRX5, GOT1, GOT2, GPAM, GPD1L, GPR157, GPT, GPT2, GRSF1, GTPBP8, GYPC, HCCS, HK2, HMCN2, HOOK2, HSPB7, IDH1, IDH3B, IDI1, IGFBP6, ITGB6, KCNA7, KCNJ12, KLF15, KLHL38, L2HGDH, LACTB, LDAF1, LDHA, LMCD1, LPL, LRRC14B, LTBP4, LYRM7, MAOA, MAOB, MDH1, MFAP5, MIA2, MICOS10, MIMS1, MKKS, MLF1, MN1, MPC1, MRPL12, MRPL15, MRPL16, MRPL34, MRPL35, MTIF2, MTRES1, MYH2, MYL3, MYL9, MYOM3, MYORG, MYOT, NDUFA5, NDUFA9, NDUFAF4, NDUFB10, NDUFC1, NDUFS1, NDUFS3, NDUFS8, NHERF2, NMNAT1, NMRK2, NNT, NOS1, NREP, NTN4, OLFM1, OSBPL11, OXCT1, OXNAD1, P2RY2, PAIP2B, PCYOX1, PDE4A, PDGFA, PDHX, PDP1, PDZD2, PERM1, PGAM2, PHKA1, PHTF2, PKM, PLAAT1, PLCL1, PLIN2, PLIN4, PLIN5, PLN, PMEPA1, PPARA, PPARGC1A, PPIF, PPM1B, PPM1J, PRXL2A, PTGR2, RASL10B, RASL12, RASSF8, RDH13, RDH5, RFLNB, RFTN1, RGCC, RGS3, RGS9BP, RHOQ, RNF128, RXRG, SBK1, SCN2B, SCN4B, SDHB, SELENOS, SERPINA5, SHISA4, SIAE, SLC16A1, SLC16A3, SLC25A25, SLC25A30, SLC25A4, SLC38A3, SLC41A1, SMCO1, SNAI3, ST3GAL1, SUCLA2, SUCLG1, SYNJ2, TECRL, TENT5C, TFRC, TIMM21, TIMP4, TLE2, TMEM204, TNXB, TOMM40L, TP53INP2, TPI1, TST, TUBA4A, TUBA8, UBL4A, UQCR10, UQCRFS1, VEGFA, VGLL2, VLDLR, WIPI1

Column: JAH3-14-e042350-s002.xlsx-Data_S12-Unnamed_21
Genes (54): ALPK1, ARHGAP28, ASTN2, CCNG2, CDC42EP3, CDKN1A, CHGB, CHRNA1, CHRND, CHRNG, COL19A1, COL25A1, CRB1, DMRTA1, DNAH11, EFCAB7, FAM174B, FDXR, FMN1, FOSB, FST, HSD17B7, HYKK, KCNJ16, KLRK1, LIPJ, LOXL4, MCM9, MYL5, NME9, NNMT, OIP5, PAX3, PCDHB12, PLCE1, PLCH1, PNPLA3, PRTG, REPS2, RNASEH2B, RUNX1, SGO2, SLC7A6, SPIN3, SSX2IP, TCTN1, TRAF3IP2, TSPYL2, TSPYL4, TTC39B, ZNF286A, ZNF491, ZNF599, ZNF738

Column: JAH3-14-e042350-s002.xlsx-Data_S17-DEGs_targeted_by_DE_miRNAs_This_table_lists_DEGs_targeted_by_one_or_more_DE_miRNAs
Genes (6): BCL2L11, EGLN3, ENC1, FYCO1, PRRX1, ZHX2

Column: JAH3-14-e042350-s002.xlsx-Data_S17-Unnamed_4
Genes (82): ABCA1, ABTB2, ACVRL1, ADGRL2, AKAP1, ALDOA, ANAPC15, APLN, APOO, AQP4, ARHGAP19, ARHGAP36, BHLHE41, C3orf18, CAPRIN2, CCN1, CCND1, CDC14A, CNN1, DCLK1, DNAJB5, DOLPP1, EEF1A1, EXTL3, FAM117B, FGFR1, FN1, FOXP1, GRSF1, GTPBP8, JDP2, KDM6A, LDHA, LEP, LETMD1, MIMS1, MMP15, NABP1, NREP, OSBPL11, P2RY2, PALM, PAX3, PCYOX1, PDGFA, PDZD2, PHF19, PHTF2, PMEPA1, PPARGC1A, PPIF, PPIH, PTGIS, RASL10B, RASSF8, RHOQ, RIC3, SBK1, SCD, SCN2B, SLC16A1, SLC25A30, SLC25A4, SLC38A4, SLC41A1, SMAD7, SSX2IP, TENT5A, TENT5C, TFRC, TMEM135, TOMM40L, TP53INP1, TP53INP2, TSKU, TSPYL2, VEGFA, VLDLR, WDR62, ZDHHC3, ZNF280C, ZNRF2

Column: JAH3-14-e042350-s002.xlsx-Data_S18-Unnamed_3
Genes (6): ABR, CHLSN, DLGAP2, MT-CO1, MT-ND5, NKPD1
